Paper: PMC4318252
Gene lists read by software from the paper's tables and supplementary files (Rummagene). Names were converted to human gene symbols, whatever the organism studied; row order is not kept.

Column: v1.xml-Table_III-Gene_Symbol
Genes (24): HSPA6, EID3, ADIPOQ, OSGIN1, SLC7A11, HS3ST2, SLC5A1, BCL2L10, ITGA4, MPEG1, HKDC1, ARHGEF7, MORN5, HMOX1, TRIB1, FBXW10B, ARHGAP25, ZNF469, HTRA3, DLX2, AKR1B10, KCNE2, CREB5, GCLM

Column: v1.xml-Table_IV-Gene_Symbol
Genes (24): TIPE3, STS, USH1G, PODXL2, WNT4, MYCL, LAPTM5, CCDC102B, MORN3, GCSAM, TNF, RAB9B, KAZALD1, PPARGC1A, PRDM5, PALMD, TRIM9, CXXC4, TP73, MAP2K6, ZNF683, SELENBP1, FPR1, MIP
